Source: Rummagene, which extracts columns of genes from supplementary tables. Genes are given as human symbols even where the study used another organism, and not in the table's order.

Genes (14): BLK, FAM167A, GPX3, GSDMB, IRF5, IRF7, ORMDL3, PHRF1, SMO, TMEM80, TNPO3, TYK2, UBE2L3, XKR6
Column: v1.xml-TABLE_1-Gene

Paper: PMC10554754
